Paper: PMC4870750
Source: Rummagene, which extracts columns of genes from supplementary tables. Genes are given as human symbols even where the study used another organism, and not in the table's order.

Column: 12864_2016_2701_MOESM3_ESM.xls-Immune_system-KEGG_COMPLEMENT_AND_COAGULATION_CASCADES
Genes (53): BDKRB1 BDKRB2 C1QC C1R C2 C3 C4A C4B C4BPA C5AR1 C6 C7 C8A C8B C8G C9 CD46 CD55 CFB CFD CFH CFI CPB2 CR1 CR2 F10 F13A1 F13B F2 F2R F3 F7 F9 FGA FGB FGG KNG1 MASP1 PLAT PLAU PLG PROC PROS1 SERPINA1 SERPINA5 SERPINC1 SERPIND1 SERPINE1 SERPINF2 SERPING1 TFPI THBD VWF

Column: 12864_2016_2701_MOESM3_ESM.xls-Immune_system-REACTOME_ACTIVATED_TLR4_SIGNALLING
Genes (77): APP ATF1 ATF2 BTK CDK1 CHUK CREB1 DUSP3 DUSP4 DUSP6 DUSP7 ECSIT ELK1 FOS HMGB1 IKBKB IKBKE IKBKG IRAK1 IRAK3 IRAK4 IRF3 IRF7 JUN MAP2K1 MAP2K2 MAP2K4 MAP2K6 MAP2K7 MAP3K7 MAPK1 MAPK10 MAPK11 MAPK14 MAPK3 MAPK7 MAPK8 MAPK9 MAPKAPK2 MAPKAPK3 MEF2A MEF2C MYD88 NFKB2 NFKBIA NOD1 NOD2 PEDS1-UBE2V1 PELI1 PELI3 PPP2CA PPP2R1B PPP2R5D RELA RIPK1 RIPK2 RPS27A RPS6KA1 RPS6KA2 RPS6KA3 RPS6KA5 S100A12 S100B SIGIRR TAB2 TAB3 TBK1 TICAM2 TIRAP TLR1 TLR2 TLR3 TLR6 TRAF3 TRAF6 UBA52 UBE2N

Column: 12864_2016_2701_MOESM3_ESM.xls-Immune_system-REACTOME_TRIF_MEDIATED_TLR3_SIGNALING
Genes (62): APP ATF1 ATF2 CDK1 CHUK CREB1 DUSP3 DUSP4 DUSP6 DUSP7 ELK1 FOS HMGB1 IKBKB IKBKE IKBKG IRAK1 IRF3 IRF7 JUN MAP2K1 MAP2K2 MAP2K4 MAP2K6 MAP2K7 MAP3K7 MAPK1 MAPK10 MAPK11 MAPK14 MAPK3 MAPK7 MAPK8 MAPK9 MAPKAPK2 MAPKAPK3 MEF2A MEF2C NFKB2 NFKBIA NOD1 NOD2 PPP2CA PPP2R1B PPP2R5D RELA RIPK1 RIPK2 RIPK3 RPS27A RPS6KA1 RPS6KA2 RPS6KA3 RPS6KA5 S100A12 S100B TAB2 TAB3 TBK1 TLR3 TRAF6 UBA52

Column: 12864_2016_2701_MOESM3_ESM.xls-Immune_system-REACTOME_IL1_SIGNALING
Genes (31): CHUK CUL1 IKBKB IKBKG IL1B IL1R1 IL1RAP IRAK1 IRAK3 IRAK4 MAP2K1 MAP2K4 MAP2K6 MAP3K3 MAP3K7 MAP3K8 MYD88 NOD1 NOD2 PEDS1-UBE2V1 PELI1 PELI3 RBX1 RIPK2 SKP1 SQSTM1 TAB2 TAB3 TNIP2 TRAF6 UBE2N

Column: 12864_2016_2701_MOESM3_ESM.xls-Immune_system-KEGG_NATURAL_KILLER_CELL_MEDIATED_CYTOTOXICITY
Genes (67): ARAF BRAF CASP3 FYN GRB2 GZMB HRAS IFNAR1 ITGAL ITGB2 LCK LCP2 MAP2K1 MAP2K2 MAPK1 MAPK3 MICA MICB NFAT5 NFATC1 NFATC2 NFATC3 PAK1 PIK3CA PIK3CB PIK3CD PIK3CG PIK3R2 PIK3R3 PIK3R5 PLCG1 PLCG2 PPP3CA PPP3CC PPP3R1 PPP3R2 PRF1 PRKCA PRKCB PRKCG PTK2B PTPN11 PTPN6 RAC1 RAC2 RAC3 RAF1 SH2D1A SH2D1B SH3BP2 SHC1 SHC2 SHC3 SHC4 SOS1 SOS2 SYK TNF TNFRSF10A TNFRSF10B TNFRSF10C TNFRSF10D TNFSF10 VAV1 VAV2 VAV3 ZAP70

Column: 12864_2016_2701_MOESM3_ESM.xls-Immune_system-REACTOME_IMMUNOREGULATORY_INTERACTIONS_BETWEEN_A_LYMPHOID_AND_A_NON_LYMPHOID_CELL
Genes (14): B2M C3 CD226 CD81 CDH1 CRTAM CXADR ITGAL ITGB1 ITGB2 NECTIN2 PVR SELL VCAM1

Column: 12864_2016_2701_MOESM3_ESM.xls-Immune_system-KEGG_PRIMARY_IMMUNODEFICIENCY
Genes (35): ADA AICDA AIRE BLNK BTK CD19 CD3D CD3E CD4 CD40 CD40LG CD79A CD8A CD8B CIITA DCLRE1C ICOS IGLL1 IKBKG IL2RG IL7R JAK3 LCK PTPRC RAG1 RAG2 RFX5 RFXANK RFXAP TAP1 TAP2 TNFRSF13B TNFRSF13C UNG ZAP70

Column: 12864_2016_2701_MOESM3_ESM.xls-Immune_system-KEGG_B_CELL_RECEPTOR_SIGNALING_PATHWAY
Genes (61): AKT1 AKT2 AKT3 BCL10 BLNK BTK CARD11 CD22 CD79A CD81 CHUK CR2 DAPP1 FOS GRB2 GSK3B HRAS IKBKB IKBKG INPP5D JUN LYN MALT1 MAP2K1 MAP2K2 MAPK1 MAPK3 NFAT5 NFATC1 NFATC2 NFATC3 NFKB1 NFKBIA NFKBIE PIK3AP1 PIK3CA PIK3CB PIK3CD PIK3CG PIK3R2 PIK3R3 PIK3R5 PLCG2 PPP3CA PPP3CC PPP3R1 PPP3R2 PRKCB PTPN6 RAC1 RAC2 RAC3 RAF1 RASGRP3 RELA SOS1 SOS2 SYK VAV1 VAV2 VAV3

Column: 12864_2016_2701_MOESM3_ESM.xls-Immune_system-KEGG_T_CELL_RECEPTOR_SIGNALING_PATHWAY
Genes (81): AKT1 AKT2 AKT3 BCL10 CARD11 CBL CBLB CBLC CDC42 CDK4 CHUK DLG1 FOS FYN GRAP2 GRB2 GSK3B HRAS IKBKB IKBKG ITK JUN LCK LCP2 MALT1 MAP2K1 MAP2K2 MAP2K7 MAP3K14 MAP3K7 MAP3K8 MAPK1 MAPK11 MAPK12 MAPK13 MAPK14 MAPK3 MAPK9 NCK1 NCK2 NFAT5 NFATC1 NFATC2 NFATC3 NFKB1 NFKBIA NFKBIE PAK1 PAK2 PAK3 PAK4 PAK5 PAK6 PDK1 PIK3CA PIK3CB PIK3CD PIK3CG PIK3R2 PIK3R3 PIK3R5 PLCG1 PPP3CA PPP3CC PPP3R1 PPP3R2 PRKCQ PTPN6 PTPRC RAF1 RASGRP1 RELA RHOA SOS1 SOS2 TEC TNF VAV1 VAV2 VAV3 ZAP70

Column: 12864_2016_2701_MOESM3_ESM.xls-Wider_organismal_processes-STRESS
Genes (59): AOX1 APOE BAG2 BNIP3 CAT CCS CYBB CYGB DHCR24 DUOX1 DUSP1 EPHX2 FHL2 FOXM1 GCLC GCLM GLA GPX3 GPX4 GSR GSS GSTZ1 HMOX1 HSP90AA1 LPO MPV17 MSRA NCF1 NCF2 NCOA7 NOX4 NOX5 NQO1 NUDT1 PDLIM1 PRDX1 PRDX2 PRDX3 PRDX4 PRDX5 PRDX6 PTGR1 PTGS1 PTGS2 RNF7 SELENOP SELENOS SIRT2 SLC7A11 SOD1 SOD2 SOD3 SQSTM1 SRXN1 TRAPPC6A TTN TXNRD1 TXNRD2 UCP2

Column: 12864_2016_2701_MOESM3_ESM.xls-Wider_organismal_processes-Unnamed_1
Genes (40): ANGPTL7 APOA4 APTX CYGB DHCR24 DUSP1 ERCC1 ERCC2 ERCC3 ERCC6 ERCC8 GCLC GCLM GLRX2 GPX3 GSS IPCEF1 MPO MSRA NDUFA12 NDUFA6 NDUFB4 NDUFS2 NDUFS8 NUDT1 OXSR1 PDLIM1 PNKP PRDX2 PRDX5 PRDX6 RNF7 SCARA3 SELENOP SGK2 SOD1 SOD2 SRXN1 STK25 TXNRD2

Column: 12864_2016_2701_MOESM3_ESM.xls-Wider_organismal_processes-Unnamed_2
Genes (394): ABCF1 ABL1 ACHE ACVRL1 ADM ADORA1 ADORA2A ADORA3 AFAP1L2 AHR AHSA1 AHSG AIFM1 AIMP1 AKR1B1 AKT1 ALAS2 ALKBH1 ALOX15 ALOX5AP AMFR ANGPTL7 ANXA1 AOC3 AOX1 APC APCS APEX1 APOA4 APOL3 APTX AQP9 ARNT2 ASNS ATF4 ATF6 ATM ATP23 ATR ATRIP ATRX ATXN3 BABAM2 BCL6 BLM BLNK BNIP3 BRCA1 BRCA2 BRCC3 BRSK1 C2 CARTPT CCNA2 CCNO CCR7 CD36 CDKN2D CDO1 CEBPB CEBPG CFHR1 CGREF1 CGRRF1 CHEK1 CHRNA4 CHRNA7 CHRNB2 CHST2 CIAO3 CIB1 CIDEB CIRBP CLDN3 CREBBP CRP CSNK1D CSNK1E CX3CR1 CXCR2 CXCR4 CYBB CYGB DCBLD2 DDB1 DDB2 DDIT3 DERL1 DERL2 DERL3 DHCR24 DNAJA1 DNAJB1 DNAJB2 DNAJB4 DNAJB5 DNAJC4 DUSP1 DUSP10 DYRK2 EEF1E1 EGLN1 EGLN2 EIF2AK1 EIF2AK3 EIF2B1 EIF2B2 EIF2B3 EIF2B4 EIF2B5 ELF3 ENTPD1 EPAS1 ERCC1 ERCC2 ERCC3 ERCC4 ERCC5 ERCC6 ERCC8 ERN1 ERP44 ERRFI1 EXO1 F10 F11R F13A1 F13B F2 F2R F2RL2 F2RL3 F7 F9 FANCA FANCC FANCG FEN1 FGF7 FOS FPR2 GADD45A GADD45B GADD45G GCLC GCLM GGCX GHSR GLRX2 GMPR GNA12 GNAQ GP1BA GPR68 GPX3 GRM7 GSK3B GSS GTF2H1 GTF2H4 HDAC4 HDAC5 HDAC7 HDAC9 HIF1A HMGB1 HMGB2 HNF4A HRH1 HSP90B1 HSPA1B HSPA1L HSPA2 HSPA4L HSPA6 HSPB1 HSPB3 HSPB7 HSPE1 HTRA2 IGHMBP2 IL10RB IL1RAP IL20 IPCEF1 ITGA2 ITGB3 KAT5 KNG1 KRT1 L3MBTL4 LIG1 LIG3 LIG4 LTB4R LUC7L3 LY75 LYVE1 LYZ MAP2K6 MAP2K7 MAP3K4 MAP4K1 MAP4K2 MAP4K3 MAP4K4 MAP4K5 MAPK11 MAPK12 MAPK13 MAPK14 MAPK8 MAPK9 MAPKAPK3 MBIP MCM7 MDK MEFV MGLL MIA3 MICA MICB MINK1 MLH1 MMS19 MNAT1 MPG MPO MRE11 MSH2 MSH3 MSH5 MSH6 MSRA MUTYH MYO6 NAE1 NBN NDUFA12 NDUFA6 NDUFB4 NDUFS2 NDUFS8 NF1 NFATC3 NFE2L1 NFKB1 NFRKB NFX1 NHEJ1 NMI NOD1 NOX4 NPM1 NTHL1 NUAK2 NUDT1 OGG1 OXSR1 PABPC4 PARP1 PARP3 PARP4 PCBP4 PDIA2 PDIA5 PDLIM1 PINK1 PLA2G7 PLAT PLG PLOD1 PLOD2 PMS1 PMS2 PNKP POLA1 POLD1 POLE POLE2 POLG POLH POLI POLL POLQ PRDX2 PRDX5 PRDX6 PRKCG PROC PROS1 PTAFR PTK2B PTX3 RAC1 RAD1 RAD17 RAD21 RAD23A RAD23B RAD50 RAD51 RAD51B RAD51C RAD52 RAD54B RAD54L RAD9A RBBP8 RECQL RECQL4 RECQL5 RELA REV1 RFC3 RINT1 RIPK2 RNF7 RPA1 RPAIN RPS6KA5 RTN4RL1 RUVBL2 S100A12 S100A9 S1PR3 SCAP SCARA3 SCG2 SELE SELENOP SERPINE1 SERPINH1 SESN1 SFN SGK1 SGK2 SGK3 SIGIRR SMAD3 SMAD4 SMAD7 SMC1A SMUG1 SOD1 SOD2 SPDYA SQSTM1 SREBF1 SRXN1 STIP1 STK25 SUMO1 TACR1 TAOK2 TDG TFPI TGFB1 TGFB2 THAP12 THBD TNFAIP6 TNFRSF1A TNIK TOPORS TOR1A TOR1B TP53 TP53I11 TP73 TPST1 TRIAP1 TRPV4 TXNRD2 UBE2A UBE2N UBE2V2 UBR5 UNG UPF1 UVRAG VAPB VCP VEGFA VPS45 VWF WAS WRNIP1 XAB2 XCR1 XPC XRCC2 XRCC3 XRCC6

Column: 12864_2016_2701_MOESM3_ESM.xls-Wider_organismal_processes-Unnamed_3
Genes (13): ACOT11 AKT1 CIRBP DNAJB4 EIF2B1 EIF2B2 EIF2B3 EIF2B4 EIF2B5 FGF16 GCLC GMPR SOD1

Column: 12864_2016_2701_MOESM3_ESM.xls-Wider_organismal_processes-REPRODUCTION
Genes (87): ABCB9 ACR ADAM28 ADGRG2 AXIN1 BAX BMP15 BMPR1B BRD2 CCNA1 CCT6B CD9 CDY1 CDY2B CDYL CEP57 CHEK1 CLGN CRISP1 CSNK2A2 DAZ2 DAZAP1 DAZL DEAF1 DEDD DMC1 DNAH9 DNAJB13 DNALI1 DYNLL1 FOXJ1 FSHR GDF9 GNPDA1 H1-1 H1-6 HMGCR HOXA10 HSF2BP HSPA2 IFT81 JAG2 KHDRBS3 LEFTY2 LIG3 MAST2 MEA1 MOV10L1 MST1R MYCBPAP NME5 NR6A1 PARN PICK1 PLPP1 PLPP3 PRKACG PRKAG1 PROK2 PTCH2 RACGAP1 RBMY1A1 REC8 RPL10L RPL39L RUVBL1 SERPINA5 SLC22A16 SOD1 SPA17 SPAG1 SPAG6 SPAG9 SPAM1 SPO11 SYCP1 TESK1 TESK2 TESMIN TOB2 TSPY1 USP9X USP9Y WBP2NL XRN2 YBX2 ZP2

Column: 12864_2016_2701_MOESM3_ESM.xls-Wider_organismal_processes-Unnamed_5
Genes (112): ACE2 ACR ADCYAP1 ADM AGT AMH AMHR2 ANKRD7 BMPR1B BYSL CD81 CD9 CDKL2 CENPI CLGN CLIC5 CNOT9 COL16A1 CRH CRHBP CRHR1 CRISP1 CSDE1 CSH2 CTBP1 CTBP2 CYP17A1 DAZ2 DEK DERL1 DMRT1 DMRT2 DNAJC19 DNALI1 EIF2B2 EIF2B4 EIF2B5 ENDOU EPYC FCGRT FLT1 FOXL2 FSHR GHSR GNPDA1 GPAT4 HMGCR HPGD HS3ST5 HS3ST6 HSD17B3 HTATSF1 IDE ITCH LHB LHCGR LIPE LNPEP MAFF MEA1 MKKS MST1R MTNR1A NCOA4 NR0B1 NR5A1 OPRK1 OVGP1 OXTR PPARD PRKACG PRLHR PRLR PSG1 PSG11 PSG3 PSG4 PSG5 PSG6 PSG7 PSG8 PSG9 PTGFR PTHLH RPL29 RRAGA RSF1 SHH SLC22A16 SMAD3 SMARCB1 SOD1 SPA17 SPAG1 SPAM1 SRD5A2 TAC1 TARBP2 TBX3 TEAD3 TFCP2L1 TGFB1 TNIP1 TOP2A TSPY1 UBP1 VAPB WBP2NL WNT7A WWP1 WWP2 ZP2

Column: 12864_2016_2701_MOESM3_ESM.xls-Wider_organismal_processes-Unnamed_6
Genes (74): ABCB9 ADAM28 ADGRG2 AXIN1 BAX BMP15 BMPR1B BRD2 CCNA1 CCT6B CDY1 CDY2B CDYL CEP57 CHEK1 CSNK2A2 DAZAP1 DAZL DEAF1 DEDD DMC1 DNAH9 DNAJB13 DYNLL1 FOXJ1 FSHR GDF9 H1-1 H1-6 HMGCR HOXA10 HSF2BP HSPA2 IFT81 JAG2 KHDRBS3 LEFTY2 LIG3 MAST2 MEA1 MOV10L1 MYCBPAP NME5 NR6A1 PARN PICK1 PLPP1 PLPP3 PRKACG PRKAG1 PROK2 PTCH2 RACGAP1 RBMY1A1 REC8 RPL10L RPL39L RUVBL1 SERPINA5 SOD1 SPA17 SPAG6 SPAG9 SPO11 SYCP1 TESK1 TESK2 TESMIN TOB2 TSPY1 USP9X USP9Y XRN2 YBX2

Column: 12864_2016_2701_MOESM3_ESM.xls-Wider_organismal_processes-GROWTH
Genes (33): ACVRL1 AGGF1 AMOT ANGPTL3 ANGPTL4 ATP5IF1 BTG1 C1GALT1 CANX CDH13 CHRNA7 COL4A2 COL4A3 EGF ERAP1 FOXO4 HTATIP2 MYH9 NF1 NPR1 NUCLEOLIN PLG PROK2 RHOB ROBO4 RUNX1 SCG2 SERPINF1 SHH SPHK1 STAB1 TGFB2 VEGFA

Column: 12864_2016_2701_MOESM3_ESM.xls-Wider_organismal_processes-Unnamed_8
Genes (39): ADGRB1 AMIGO1 ANOS1 APOE BAIAP2 CDK5R1 CNTN4 CYFIP1 DPYSL5 FEZ1 FEZ2 GLI2 LRRC4C MAPT NRP1 NRP2 NRXN1 NRXN3 NTNG1 NTNG2 OPHN1 OTX2 PARD3 PARD6B PAX2 POU4F1 ROBO1 ROBO2 RTN4 RTN4RL1 S100B SEMA3B SEMA4F SHH SIAH1 SLIT1 SLIT2 SPON2 UNC5C

Column: 12864_2016_2701_MOESM3_ESM.xls-Wider_organismal_processes-Unnamed_9
Genes (58): ALDH3A2 ALOX12B ATP2A2 ATP2C1 BNC1 BTD COL17A1 COL1A1 COL5A2 COL7A1 CRABP2 DCT DHCR24 DSP EMP1 ERCC2 ERCC3 EVPL FABP5 FGF7 FLOT2 FOXN1 FST GJB5 GLI1 IL20 KRT1 KRT10 KRT13 KRT14 KRT15 KRT16 KRT17 KRT2 KRT31 KRT32 KRT34 KRT5 KRT83 KRT85 KRT9 LAMA3 LAMB3 LAMC2 NME2 PLOD1 POU2F3 PPARD PTCH2 PTHLH RBP2 SCEL STS TGFB2 TGM3 TGM5 UGCG WAS

Column: 12864_2016_2701_MOESM3_ESM.xls-Wider_organismal_processes-Unnamed_10
Genes (85): ACHE ACVR1 AEBP1 AHSG ALX1 ANKH ANXA2 ARSL ATP6V1B1 BMP1 BMP4 BMPR1B CASR CDK6 CLEC3A CLEC3B CMKLR1 COL10A1 COL11A1 COL12A1 COL19A1 COL1A2 COL2A1 COL9A2 COMP DLL3 DLX5 DLX6 DSCAML1 EN1 EVC EXT1 EXT2 EXTL1 FBN1 FGFR1 FGFR3 FRZB GDF10 GDF11 GHR GHRHR GLI1 GLI2 HOXA13 IGF1 IGF2 IGFBP4 INHA INHBA KIAA1217 KL KLF10 LECT2 MATN3 MSX2 NF1 NPR3 OSTF1 PAPSS1 PAPSS2 PAX1 POSTN PRDX1 PRELP PTH1R RPS6KA3 RUNX2 SHOX SHOX2 SPARC SPP2 SUFU TBX1 TBX3 TBX4 TEAD4 TGFB1 TLL1 TNFRSF11B TRPS1 TWIST1 TWIST2 UFD1 ZNF675

Column: 12864_2016_2701_MOESM3_ESM.xls-Wider_organismal_processes-Unnamed_11
Genes (26): ADAM12 BMP4 CACNA1H CACNB2 CHRNA1 COL4A4 CSRP3 FOXL2 IFRD1 IGFBP3 KCNH1 KRT19 MAPK12 MBNL1 MYEF2 MYF6 MYH11 MYL6 MYL6B MYOD1 MYOZ1 NOTCH1 NRDC SVIL TBX3 TTN

Column: 12864_2016_2701_MOESM3_ESM.xls-Wider_organismal_processes-Unnamed_12
Genes (79): ADAMTS13 ADAMTS5 ADAMTS9 AGRN ANOS1 APLP1 CAV3 CD248 CHAD COL10A1 COL11A1 COL15A1 COL16A1 COL18A1 COL1A2 COL4A2 COL4A3 COL4A4 COL4A5 COL5A1 COL5A2 COL5A3 COL6A3 COL7A1 COL8A1 COL9A1 COL9A2 COL9A3 COLQ COMP DGCR6 DMD DST ECM1 ECM2 EFEMP1 EFEMP2 ERBIN FBLN1 FBLN2 FBLN5 FBN1 FMOD HAPLN1 IMPG1 LAMA2 LAMA3 LAMA4 LAMB1 LAMB2 LAMC1 LTBP2 LUM MATN1 MATN3 MMP11 MUC5AC NID2 POSTN PRELP SGCA SGCB SGCD SGCE SGCG SMC3 SNTB1 SNTB2 SNTG1 SNTG2 SOD1 SPG7 SSPN TFPI2 TGFB1 THBS4 TNXB USH2A VCAN

Column: 12864_2016_2701_MOESM3_ESM.xls-Wider_organismal_processes-METABOLISM
Genes (25): ABCA1 ABCA2 ABCD3 ANGPTL3 APOA1 APOA4 APOE APOF ATP11B CAV1 CETP CHKA GLTP GOT2 LCAT LDLR NPC1L1 NPC2 PPARA PPARD PSAP SLC27A4 SLCO2A1 STX12 TSPO

Column: 12864_2016_2701_MOESM3_ESM.xls-Wider_organismal_processes-Unnamed_14
Genes (29): ACADM ACADVL AKR1D1 ALDH5A1 ANGPTL3 APOA4 BDH2 CEL CPT1A CPT1B CYP46A1 ECH1 ECHS1 GLA HACL1 HADHB HAO1 HSD17B14 NEU3 PLA2G15 PLA2G4C PPARA PPARD PPT1 PRDX6 SMPD3 SMPD4 STS UGT2B4

Column: 12864_2016_2701_MOESM3_ESM.xls-Wider_organismal_processes-Unnamed_15
Genes (87): ADM AGPAT2 AGPS AKR1D1 ALG1 APOA1 B3GNT5 BMP6 BRCA1 CD74 CD81 CERS1 CERS5 CHPT1 CNBP CYP11A1 CYP11B2 CYP19A1 CYP7B1 DEGS1 DGAT2 DGKE DHCR24 DHCR7 DPM1 DPM2 DPM3 ETNK1 FADS2 FDPS FDXR GBGT1 GPAA1 GPAT4 HPGD HSD11B2 HSD3B1 HSD3B7 IDI1 IMPA1 LARGE1 LCAT LPCAT1 LTA4H MCAT MIF MVK NPC1L1 NR0B1 NR5A1 NSDHL OXSM PCYT1B PCYT2 PDSS1 PDSS2 PEMT PEX7 PGS1 PI4K2A PI4KA PI4KB PIGA PIGB PIGF PIGG PIGH PIGK PIGO PIGS PIGT PIGV PIK3C2A PLCE1 PTGDS PTGES3 PTGS1 SCP2 SGMS1 SGMS2 SOD1 ST6GALNAC6 ST8SIA1 ST8SIA3 ST8SIA5 TFCP2L1 UGCG

Column: 12864_2016_2701_MOESM3_ESM.xls-Wider_organismal_processes-Unnamed_16
Genes (64): AMFR ANAPC10 ANAPC2 ANAPC4 ANAPC5 ARIH1 CDC20 CDC23 CPA2 DERL1 DERL2 ECPAS EDEM1 EGLN2 FAF1 FBXL4 FBXO22 FBXO7 FZR1 HGS INS MDM2 MDM4 MTOR NEDD8 NPLOC4 PCNP PRKCG PRKN PSMC5 PSMD14 RNF11 RNF144B RNF217 SIAH1 SIAH2 SMURF1 SMURF2 SQSTM1 STUB1 SYVN1 TSG101 UBE2A UBE2C UBE2D1 UBE2D2 UBE2D3 UBE2E1 UBE2G1 UBE2G2 UBE2H UBE2I UBE2K UBE2L3 UBE3A UBE4A UBE4B UBR3 UBR5 UFD1 UHRF2 USE1 USP33 VCP

Column: 12864_2016_2701_MOESM3_ESM.xls-Wider_organismal_processes-Unnamed_17
Genes (22): ASNS CARTPT CCKAR CDKN2B CDKN2D ENPP1 ENSA GCGR GHSR GNAI2 NPY NUAK2 OGT PPARG SREBF1 SST SSTR1 SSTR2 STC1 STC2 TP53 TULP4
